Paper: PMC9415638
Gene lists read by software from the paper's tables and supplementary files (Rummagene). Names were converted to human gene symbols, whatever the organism studied; row order is not kept.

Column: IENZ_37_2104841.nxml--Kinase
Caption: ABL1, LCK, CLK1, ROCK1, PKC, AKT1, CDK1, and CDK5 to determine their selectivity profile (**Table 2**)  Kinase selectivity profile of 10b and 10d10bTEKSYKEPHB2ABL1LCKCLK1ROCK1PKCAKT1CDK1CDK5
Genes (11): AKT1, ROCK1, CDK5, EPHB2, ABL1, CDK1, SYK, CLK1, LCK, PRRT2, TEK
